Paper: PMC10082832 (part 1 of 2)
Gene lists read by software from the paper's tables and supplementary files (Rummagene). Names were converted to human gene symbols, whatever the organism studied; row order is not kept.

Column: 41467_2023_37377_MOESM8_ESM.xlsx-C9_gene_list-Statistical_test_Wilcoxon_Rank_Sum_Test
Caption: SD, Mann–Whitney test, p < 0.0001. c An increased number of HPV+ HNSCC patients (7**5**)  Supplementary Data 5
Genes (603): PARD6B, MYO6, CXXC5, ERBIN, RNF141, SCAMP2, ANXA3, CASP4, DUSP10, COPZ1, YPEL3, H2BC21, CAST, MYEOV, ALCAM, C6orf132, A2ML1, SAMHD1, PTPRU, FUT3, AKAP13, HAGH, SFT2D2, FOXQ1, EHF, WIPI1, CAMK2G, CNFN, CLOCK, ATP6V0A4, ATG9B, SDCBP2, CDC42EP5, TSPAN1, H3-3A, ST14, MROH6, SRSF5, AOC1, BAG1, FBXO32, TNFAIP2, NECTIN2, ZKSCAN1, EZR, KRT86, UBALD2, MAFF, GABRP, HINT3, VSIG10, ITSN2, H1-10, ZNF292, TET2, IDH1, GFPT1, TMEM54, FOXC1, LMO7, CLTC, TSC22D4, TOM1L2, CMPK1, STRN, CCDC69, WWC1, SNX18, ZBTB4, CHP1, SPRR2A, CSNK1E, PLXNB2, PRR13, LRP10, HEBP2, BEST1, ZNF83, CHMP2A, SHB, TIMP2, CALCOCO1, MCL1, SLC44A2, LMBRD1, COXFA4L3, AFF1, USP6NL, TPCN1, ZNFX1, NAMPT, RER1, PCDH1, BACE2, ARHGEF28, ARHGDIB, IER2, B4GALT1, LLGL2, CREB3L2, OPTN, PLAAT4, PPDPF, MAP1LC3B, TMC5, AHR, FAM3D, YPEL5, SORT1, AAK1, PEG10, NIBAN2, SH3BGRL2, UBE2H, KLF3, HM13, S100A9, CLDN7, PLS3, CD63, YIPF3, OXR1, S100P, GSTK1, PRSS27, MUC16, LCN2, PTGES, PRDM1, ERBB2, EPN3, CEACAM5, ITGB8, SLPI, AGR2, IKZF2, GTF2A2, GOLGA4, TINCR, TMEM238, TMEM80, SAP18, EPS8L1, ARHGAP32, TJP1, KRT7, B3GALT4, BCAT1, DENND4C, EPAS1, PKN2, KRT81, ACSL3, ARF6, TINAGL1, KRT15, SMIM5, ANXA11, KRT13, PTTG1IP, SAMD9, B2M, ZFAND5, CTSA, GBP3, SQSTM1, CST3, RAB9A, NT5C2, TPM4, MAB21L4, TRAM1, SAA1, EXPH5, RNF144B, ABHD5, PPL, KIF13B, ARHGAP5, MUC21, SECISBP2L, REEP3, EEF1A2, NSD3, HILPDA, TP53INP2, CDC50A, B3GNT3, JUND, S100A12, GDF15, ELF3, DTX4, ST3GAL4, BASP1, MUC4, EMP1, METRNL, TMEM59, WASL, USP53, RBM47, RMND5B, GRN, SLC25A23, TXNIP, CD2AP, DAAM1, SLC16A3, NABP1, SMIM14, KIF1C, RIOK3, S100A8, NR1D2, ARHGAP27, CD82, ARRDC3, CAMK2N1, DYNLRB1, ATOSA, PCMTD1, GCNT3, SLC45A4, ATP6V1E1, MFSD6, TC2N, ABCG1, RDH10, TMPRSS11E, ANXA1, PLAAT2, CCNDBP1, BCAS1, DNAJC5, CTNNA1, PDCD6IP, SAT1, MT-ND2, XDH, CCDC9B, MAL2, SLC15A2, BNIP3L, TRIM38, NIPAL3, TUFT1, ACADM, ATP6V0E1, ABCD3, ARLN, KLK5, GLRX, ASAH1, SH2D4A, CYP4B1, ABHD17C, MAL, STK24, MSMB, NDRG2, SOCS6, NET1, CANT1, DTX2, CLINT1, PIK3IP1, EVPL, UBC, RPS27L, ACTR2, TMEM127, CDKN1A, GIPC1, CDC42EP3, GAN, REL, KRT78, H1-2, RAB5A, RNF11, DUSP4, ECM1, TACC1, CLIC3, APOL6, PRSS22, C19orf33, ARFGEF1, FTH1, EPHB3, GALNT5, CPEB4, YTHDC1, RANBP9, EIF4EBP2, TMEM219, HOPX, KLF6, LITAF, PEA15, PTPN3, RERE, C3, UGP2, CNDP2, CD55, CTSD, STK38, MMP24OS, KRT18, RMND5A, KLF5, ANKRD13A, CHMP5, RND3, PDE4C, FOXD1, UGCG, BICDL2, IFI27, TMPRSS4, LYPD2, OAS1, ALDH1A3, PPP1R15A, HPGD, BLOC1S1, ATP6V1G1, ABHD12, CITED2, MYH14, GRB7, PDLIM5, ALDH3B1, TOM1, SNCG, PADI1, EPS8L2, AHNAK, ABLIM3, TGFA, STK39, ZNF503, ACBD3, MPRIP, MYL6, CYSRT1, ACSL1, ACAA1, SERINC2, NAPRT, SLC60A1, ZFAND6, PINK1, ATP10B, OXSR1, AMOTL2, MME, CCNG2, ICMT, USP46, RNF39, SMAGP, NCOA3, TMOD3, GLUL, TAPBP, TJP2, WDR26, TTYH1, CCDC186, GABARAPL2, SPINT1, ADIRF, UCP2, MARCKS, VPS37B, SPRR2D, GADD45B, SACK1A, IL36RN, PLAAT3, PRSS8, TMC4, AFDN, GOLGA2, STARD10, GRK2, CEACAM7, UBE2B, TTC9, HACL2, VWA5A, SRD5A3, CHMP1B, MINDY2, KLK7, CARHSP1, SPINT2, ARF1, RAB11A, H2BC5, UACA, SYTL2, NUP50, TMBIM1, LASP1, ERV3-1, HSPB8, WFDC2, MSLN, B4GALT5, MAPK3, OCLN, SH3GLB2, MYO5B, SLC6A14, GPRC5A, MARK2, RNPEPL1, DBP, PHACTR2, SYT8, KRT4, TMBIM6, GOLGB1, RTN3, FLG, ERBB3, VPS4B, HECTD1, TAOK3, MACC1, ADIPOR1, MAPK13, IL1RN, STEAP4, CXCL17, TRIM2, TACSTD2, CUL3, TSTD1, NECTIN4, RB1CC1, MLPH, VTI1B, RNF19A, VSIR, H2AC6, STN1, TM7SF2, MBOAT2, ZNF185, KCNK1, IRF1, SPNS2, MUC1, EPHA2, ZDHHC13, PATJ, ANKRD9, TMEM165, GABRE, EFCAB14, RAB2A, PSCA, MUC20, TSPAN3, H2AJ, FUCA1, PDXDC1, SLFN5, TALDO1, PNPLA2, MXD1, UBL3, KRT8, TM9SF3, TMEM184A, CHMP2B, ANXA9, KCTD3, FAM3C, F3, AKAP9, PITX1, VAMP2, TMEM106B, SAR1B, NDFIP1, SETD7, CLDN4, VSIG2, TJP3, TLE5, GSN, DOCK9, CMAS, KRT23, ARRDC1, PIP, RPTN, GGT6, PTK6, ZMYND8, RAC1, CEACAM6, LRATD2, ENC1, H1-0, LYPLA1, ISG15, ACTN4, YPEL2, AIF1L, TRIP10, ZNF117, LIPH, APLP2, CD164, GALNT3, GDPD3, TACC2, PEPD, EIF4G2, MIEN1, SCNN1A, RASSF7, PDZK1IP1, VAMP8, HBP1, NEBL, ABHD2, BBLN, ATP6AP1, ARRB1, CTTNBP2NL, TXNRD1, NBR1, IDS, NHSL3, TMEM125, SAMD12, CHMP4C, PROM2, DAPP1, NR2F6, GRHL1, H2BC12, NCOA2, SCARB2, DYNLT1, GPX1, TAX1BP1, AZGP1, FOXO3, ZNF91, CRB3, SPSB3, RAB25, MUC15, NCCRP1, KRT80, SASH1, SAA2, PTBP3, SBDS, CA13, VAPA, TSPAN14, RASSF5, RASEF, C1orf116, SPRR3, DHRS3, SLC11A2, CAPN1, ZNF217, RAB11FIP1, MARCO, BCL2L1, UNC93B1, ATP6V0B, PLEKHB2, PTPN13, SPINK5, TRIM16, LRATD1, SCEL, VMP1, SLK, GCHFR, SERPINB2, RRBP1, SCNN1B, LGALS3, MALL, MEF2D, UPK2, SMIM22, QSOX1, SELENOH

Column: 41467_2023_37377_MOESM8_ESM.xlsx-Mutual_exclusivity_test-Statistical_test_One-sided_Fisher_s_Exact_Test
Caption: SD, Mann–Whitney test, p < 0.0001. c An increased number of HPV+ HNSCC patients (7**5**)  Supplementary Data 5
Genes (41): CEACAM5, SH3BGRL2, LCN2, MYO5B, CLDN7, LIPH, CXCL17, ERBB2, PDE4C, MUC4, RAB25, SH2D4A, MUC1, SCNN1A, GABRP, CEACAM7, FAM3D, GDF15, FUT3, LLGL2, TJP3, NHSL3, MACC1, TMPRSS4, CLDN4, SMIM5, GGT6, RAB11FIP1, BCAS1, ADGRF1, TMC5, GCNT3, TMC4, BASP1, RBM47, MYH14, SAMD12, MUC20, CEACAM6, ERBB3, PRSS22

Column: 41467_2023_37377_MOESM7_ESM.xlsx-C9_differential_gene_expression-Statistical_test_Wilcoxon_Rank_Sum_Test
Caption: were also included; FDR values less than 0.05 were considered significantly enriched (Supplementary Data **4**)  Supplementary Data 4
Genes (944): LRATD1, SPNS2, ILRUN, RPL34, EPHB3, COX6B1, PRDX1, KLF9, ID3, OXR1, HOMER3, KMT2E, AQP3, IL4R, LGALS1, GNG5, FTH1, BROX, RPLP2, LAD1, KRT4, GABARAPL1, HLA-C, KLK12, RPL26, RPS16, SECTM1, LYPD3, BMP7, ARID5B, S100A6, ITSN2, AVPI1, MAP1LC3B, HIVEP2, NEDD4L, RNPS1, PRSS22, NET1, ASAP2, MUC20, ATF4, SEC31A, TRIM2, AZIN1, RNF213, NDFIP1, TMBIM1, H3-3B, SPRR2A, USP6NL, TARDBP, TXNRD1, RPL10A, MT-ND5, RPSA, PEBP1, PURA, IGF1R, H2AZ1, ZBTB38, TGFBR2, KRT7, CTTN, CDC42EP1, MIDN, PLSCR1, ARSA, SPSB3, MGST1, IER5, SCNN1B, ARRDC1, LYPD2, HIP1R, CEACAM5, EI24, EZR, PHGR1, CRYBG2, RPL6, MT-ND2, MT-CO3, PPIB, H2AC6, GOLGA3, MSMB, TLE5, ITPRID2, SNX18, AMOTL2, AQP5, H2AZ2, UBE2G1, DNAJA1, PRKDC, SKIL, AFF1, ATP2A2, NEBL, KARS1, PAQR7, OGA, RAB3D, HSPE1, LEPROT, ARHGEF12, NPEPPS, SQSTM1, TINCR, CDC50A, MAL2, SLC35E2B, FNDC3B, R3HDM4, KRT1, FAM3D, FBRS, HNRNPF, STN1, AGR2, SPAG9, HES1, GALNT3, RPS5, NT5C2, AFDN, RPL35, RETREG3, S100A8, SCNN1A, CST6, CLIP1, SPRR1A, MUCL1, PCDH1, ABLIM3, TUG1, TACSTD2, DGAT2, HLA-E, RNPEPL1, FAM107B, AKR1C2, FOXC1, RCC1, DNAJB1, ZFP36L2, TSPAN1, TMEM45A, SSR3, GCC2, GRB7, KRT15, RPL35A, DUSP5, MT-ND4, CITED2, FUT3, RAD23A, SDCBP, KRT13, DDIT4, UFM1, VMP1, SLC6A14, ULK1, UBXN6, TMOD3, CTNNBIP1, RPS12, HNRNPA2B1, MTCH1, MAL, RACK1, ELF3, ITPRIP, TSTD1, ANXA1, CAMK2N1, ERBB3, SPINT1, MYL6, PTBP3, DBI, RPS6, ABHD17C, RPL29, PDLIM2, CXADR, LYPLA2, PRRG4, BRD2, PARP14, RNF149, TJP1, GLUL, SERPINB5, PPP1R15A, UBE2R2, H1-10, APRT, TSPO, CD46, WDR1, BCL2L1, TRIM29, AP2S1, LITAF, EIF4H, NDRG2, AKR1B10, BAG6, KRT80, ADAM9, PDP1, UBE2A, NAA50, EEF1A1, LYNX1, HNRNPDL, SOD2, SERINC3, MCU, ATP1A1, NSD3, AP3D1, RNF7, ATXN2, PERP, S100A14, RPTN, CD81, ECI1, PAK2, H1-0, SRSF5, SCGB1A1, CD59, MAP3K8, SERINC2, PPDPF, PINK1, VSIR, PSMB2, LGALS3, TMEM248, HSBP1L1, PTGES, PI4K2A, CAB39, RPS11, AZGP1, JUND, IRF1, AGO2, H2BC5, PLAAT4, SEC61B, RPS4X, BAZ2B, GABRP, AKIRIN1, TCN1, PHLDA1, SERP1, LYPLA1, NR1D1, SREBF1, GPR87, APH1A, VAT1, TAPBP, NAMPT, ASH1L, LPIN1, IRS2, HECA, FLII, AOPEP, C19orf33, WBP2, RPL8, METRNL, GCHFR, AKR1A1, SH2D1B, TMEM63B, SAT1, RPL28, STX5, ETFB, UBALD2, YKT6, ERV3-1, SH3BGRL3, TRA2B, CTDSP2, PSME1, SOX4, RPS15A, IDS, ALDH3B2, USP53, ERBIN, PLK3, DENND2C, RMND5A, GGH, TAF10, S100A9, HSPB1, TTC9, SPTSSB, BCL2L11, ANXA9, TOB1, NECTIN4, KPNA6, SLC60A1, GNA11, HSPH1, ZFAND5, TJP2, RHOC, CCDC69, TM9SF2, FLG, MUC4, PER1, CSTA, DAZAP2, ITGA2, SP1, BCAP31, CXCL16, TWF1, TMEM259, ADIPOR1, MYEOV, PTP4A2, FABP5, MYO6, PTGES3, BPNT2, MET, SOX9, TGIF1, RPS23, ACSL1, TRAM1, F3, CSGALNACT1, TUFT1, HMGB1, SLC16A3, SAP18, CDC42, ITGB8, RPL41, OSBPL3, PICALM, CNFN, MKRN1, PDCD4, NR1D2, REEP3, STXBP2, OCLN, PARP12, RNASE7, VPS4A, TST, HOPX, CLDN1, STAT2, NFKBIZ, MBD6, ITGB1, RBMS1, BIRC3, PEDS1, RPL32, IER2, CXCL14, TMED2, FNIP2, TEAD1, CNN2, DCAF8, JMY, UBE2D3, FBXO32, GLO1, HMGN2, HP1BP3, CLOCK, RDX, RDH10, IGF2BP3, CLIP4, SDR16C5, MT-ATP6, NDUFA12, RPS14, SAMD12, KLHL24, UBE2L6, RPL12, RPL3, GPBP1, CLINT1, SPAG16, S100A11, FRYL, RPL27, EIF2AK2, MT-CO2, SPTSSA, LSM4, TMSB10, ATP6V0A4, WWC3, CNDP2, GOLGA7, RPL18A, PMEPA1, SLC44A2, SLC7A5, GALNT5, CARD18, TNIP1, SFT2D2, WASL, KLK13, TMF1, PARD6B, PNRC1, MYDGF, TRAF4, ST3GAL4, TINAGL1, CYB5A, NRAS, ZER1, XIAP, TSC22D3, SLC45A4, PHLDA3, LMO7, RPS27L, RPS18, TSPAN14, HES4, PEG10, TRMT112, MMP9, PPP1CB, KRT23, PEA15, RGL2, PLS3, KLK10, GJB2, RTN3, DYNLRB1, CLDN4, GNB2, KIFC3, BAG1, LIPH, IFI27, SRSF11, MPRIP, CSTB, ATOSA, MED13, MME, PMAIP1, SYNCRIP, SULT2B1, STEAP4, NHERF1, GDPD3, RPS27A, ISCU, CALM3, SLC11A2, IST1, MKNK2, MTUS1, PTPN12, SLC7A2, OAS1, HSPA5, PFN1, RPL5, KLK7, ABLIM1, RPS3A, C3, VGLL1, MGLL, CCNL2, LY6D, PPP4R1, TM7SF2, CMTM6, ATP6V1B2, RPS29, PRSS3, PUM2, PACSIN3, SPTBN1, FNBP4, TOR1AIP2, CLDN7, APOL6, CDS1, MRPL15, ETHE1, CASP14, DEK, AP1S1, RPS24, FEM1B, S100A10, VAMP2, STX3, ARAP2, SLC38A2, TMEM127, SPINK7, RBM47, POLR2K, NBPF10, YPEL5, SLPI, TIMM8B, TOX4, CRB3, TPCN1, AHR, GNAS, CPEB4, S100P, SH3BGRL2, TBC1D15, PIK3IP1, NIBAN2, OTUD1, SAA2, TPD52L1, S100A12, DTX3L, DAPP1, PHIP, ANKRD12, MACC1, HNRNPH1, WFDC2, CANX, IL36RN, RPL30, SCEL, MAFF, BPTF, FUCA2, PI3, RABL6, RAD21, AFTPH, GPRC5A, KRT78, PAPOLA, JOSD1, SIN3B, IFRD1, YWHAE, SPRR1B, UBE2B, ATG9B, RPL10, CARHSP1, HLA-B, FTL, SPRR3, RNF10, GNB1, B4GALT1, LY6K, STK3, ARL5A, N4BP1, GRHL1, SERINC1, MIEN1, SAMD9, CTSV, MYO10, ITPRIPL2, SPINK5, EIF4G2, ARHGDIA, DNAJB2, NBR1, FXYD5, GGNBP2, ZNF292, NBL1, SAA1, HNRNPU, PKN2, ANKRD13A, RPL39, RPS15, KLK11, CLDND1, SRCAP, ETV6, SELENOW, PNPLA2, YPEL3, H1-2, FXYD3, RPS8, CLCA2, LY6E, SCRN1, PCBP2, DUSP3, CCND3, NDUFB2, SIK1, KLF6, IGF2BP2, TAOK1, ANKRD36C, STK24, OAS3, CALML5, OS9, NABP1, VTCN1, TUBA1B, ARL6IP1, TACC1, BDP1, PHACTR4, NCK2, CSNK1D, STMP1, GADD45B, COX7C, DDIT3, ATP5ME, S100A7, PHACTR3, C6orf62, DCXR, RPS28, RPS3, UBE2D1, HPGD, HSPB8, PFDN2, SUN1, CCNG2, TAOK3, ARF1, A2ML1, N4BP2L2, PLXNB2, BRD4, ERGIC1, RASA1, NFKBIA, TYMP, RB1CC1, CDKN1B, IRF7, NDFIP2, PPA1, RAB25, LASP1, TPM1, ACTB, CD99, PIM3, MPZL3, GNAQ, MAPKAPK2, ASS1, RPL36, YTHDC1, SERPINB13, RPL13, JMJD1C, TMEM80, USF2, SMG7, PHF3, CGN, RPL37, CRNN, DUSP10, RPS2, TMEM106B, MRFAP1, SLC25A5, FOXP1, DMKN, HSP90AB1, ISG15, RASGEF1B, MT-ND3, TMBIM6, NACA, SYT8, PRSS8, RALA, BSG, S100A4, RAB11FIP1, RNF39, CLK1, WDR45B, CSNK1E, PDLIM5, CAP1, POLR2L, ATP1B3, PLAAT3, EEF2, NPC1, RPS21, ARID4B, EPHA2, KRT10, PIGQ, SRRM2, PIP, MGAT5, GGCT, SYNE2, HDAC2, NUDC, RPL37A, ANXA11, PNLIPRP3, ADIRF, RPL7A, MT1X, EMP1, RND3, TAB3, SMCHD1, BRWD1, WASF2, RAB1B, MAF1, SRGAP1, GSTP1, LYN, MUC16, UBE2J1, KRTDAP, VWA1, ELK3, RPS19, DDX17, F11R, VSTM2L, SGK1, VAMP8, RPL22, RPL18, MT2A, UBL3, SLC20A2, ACTG1, SPECC1L, CTSD, UNC5B, S100A2, PLAT, LMO4, ABCG1, ARL6IP5, GRN, TRIM56, BASP1, PUM1, PDXK, NDRG1, C1orf116, GPX2, PYCARD, FCHO2, MROH6, RHOA, LAMP1, HSP90AA1, CAPZB, DIAPH1, FLOT1, ERO1A, YWHAZ, CERT1, KRT18, RPL11, FLG2, ADD1, MAFG, RPL21, PABPC1, VSIG2, MAZ, CEBPD, PCF11, TUT7, C6orf132, UBE2H, QKI, RAB5B, GAN, P4HB, YME1L1, CDCP1, GRK2, DECR1, HPS5, SUSD6, TIMP2, MYH14, SNCG, UBA1, AKAP13, PTP4A1, B2M, ATOX1, ZNFX1, KATNBL1, GJB6, SELENOS, TTC7A, RIOK3, SGTA, TPM4, TMEM50A, S100A16, SH3D19, IFI6, GBA1, MT-CYB, CDKN1A, CDYL, MAP3K13, ZNF117, CD36, KLK8, DEFB1, SMAD3, ABCA1, VPS37B, SMIM14, ADGRF1, SLC25A23, MT-CO1, VGLL4, EEF1B2, EIF4EBP2, SDCBP2, STOM, PKN1, TBC1D9B, TENT5A, SRSF1, IRF2BP2, ARPP19, RPS27, LRP11, ZBTB4, MZT2A, MAPK1IP1L, MACF1, ACSL3, RNF145, QSOX1, DVL1, IVL, UBC, DAPL1, BOK, PRSS27, MSLN, MCL1, SERPINB3, FAM120A, GPX1, TP53INP2, ARPC4, PTPRU, RPL36A, TAX1BP1, ABTB2, RPS26, KLK5, CTSB, NCOR2, IL1RN, COXFA4L3, ID1, ADAR, CFLAR, ABCD1, FNBP1L, MYO5B, NCCRP1, LCN2, RAB11B, FOXO3, CLIC3, PPM1A, DUOX1, RPS9, CAPNS2, ESYT2, SLURP1, ECHDC1, HNRNPK, GAPDH, PTBP1, SBSN, PTPN3, WARS1, CHMP1B, ZFAND6, CA13, CYP4B1, MBNL2, RPLP1, KDM5A, HACD2

Column: 41467_2023_37377_MOESM9_ESM.xlsx-Rank_Summary-MOLECULE
Caption: promoter regions of the C9 gene list were next performed using two complementary methods: HOMER4**6**  Supplementary Data 6
Genes (752): ZBTB48, MNT, ZNF581, SP7, TFAP2C, ZNF561, ZNF555, HNF4G, AHR, ZNF681, FOSL2, ZNF335, ZNF26, RBAK, ZNF558, ZNF417, SP1, NFATC3, ETV6, ZNF77, MEF2D, ZNF114, ZNF382, ZKSCAN3, HSF2, PITX1, ZBTB7B, ZNF707, SPDEF, E2F5, PRDM14, DUX4, ZNF484, ZNF334, NANOG, CLOCK, SOX15, HIVEP1, ZNF283, ZNF354A, MYBL1, THRA, ETS2, ZNF10, LYL1, ZNF331, ZNF571, MXD1, SP2, ZNF566, EGR1, MLXIP, ZNF19, PPARD, HOXB7, BARX2, ZNF235, NFIL3, BPTF, BACH2, ZNF519, E2F8, ATF2, HOXA7, ELF1, TEAD4, FEV, TEAD1, GLI2, ZKSCAN2, HNF4A, BBX, E2F2, CTCF, TCF4, HOXD13, IRF6, ATF1, EMX1, USF2, NKX2-5, ZNF620, HOXB13, FOXO1, IKZF1, ZNF808, ZNF716, ZNF320, ZBED1, ZIM2, HOXB5, MECP2, TFAP2A, KLF1, SPI1, ZNF350, MBD2, FOXA3, KLF16, CTCFL, ZNF132, ZNF33A, ZNF257, TEAD3, HESX1, ZNF182, LCORL, SP3, RARA, ZKSCAN1, HOXB6, ZNF506, ZNF780A, FOXD2, ZNF101, IRF4, ZNF714, YBX1, ZNF69, NR2C2, NR5A1, ZNF441, NFAT5, MYC, ALX4, ZNF528, ZNF585A, ZNF641, NKX3-1, ZNF263, NR2C1, ELK3, ZNF140, ZBTB33, NR2F6, OVOL2, ZFHX2, ZNF30, ZNF658, ELF4, ZNF217, NEUROD2, RXRA, ZNF16, TCF7L2, NKX2-2, SREBF2, YBX3, NR1I2, FOXO3, ZNF626, XBP1, FOXA2, NKX2-8, ZNF711, ZNF860, HEY1, FOXP1, ZNF649, PAX7, HOXA13, ZNF708, ZNF273, HNF1B, FOXJ2, SOX4, ZNF543, ZNF343, ELK4, ZNF823, ZNF394, MECOM, ZNF564, BARHL1, ZNF223, ZNF285, ZNF589, ATOH1, NFKB1, PAX8, PBX2, ZNF197, CEBPA, ZNF442, ETS1, BCL11B, ZFP14, EBF1, STAT5A, BCL11A, ZNF570, GRHL2, ZNF429, SMAD4, ZNF613, ZNF180, TCF7, LHX6, YY1, ZNF300, RAX2, ZNF148, KLF10, LHX4, ETV5, ZNF614, UBP1, FLI1, SOX3, ESR1, STAT5B, ZNF460, NFE2, ZNF740, MAX, ZNF136, ZNF425, ZNF324, KLF4, GFI1B, TCF12, TFDP2, ISL1, BCL6, ZNF605, ZNF610, ZNF324B, ZNF662, ZFP42, SALL4, LHX5, ARID3A, ZNF311, ZNF81, ZNF410, FOXK1, ZNF584, ZNF175, NEUROG3, TBP, TP63, HES4, SIX1, STAT1, NKX6-1, RXRB, GATA6, ZNF891, ZBTB26, ZNF790, ZNF74, ZNF33B, NFKB2, ZNF157, ZNF776, HES2, HIVEP3, TCF21, HSF4, TFDP1, HOXB4, ZSCAN5C, POU2AF1, SOX5, ZNF704, ATF7, ZSCAN9, SREBF1, ZNF28, HOXD4, ZNF79, ZBTB17, IRF1, ZNF316, RUNX3, ZNF778, DLX6, ZNF248, DMRT2, GZF1, POU2F1, RORA, ZIM3, FOXM1, FOXC1, ZNF7, ZNF423, ZNF627, ZNF548, BACH1, ZNF487, DLX2, ZZZ3, DDIT3, ZNF281, MAFK, ZNF317, NR3C2, MTF1, KLF3, ZNF431, CREB3, ZNF202, LMX1B, MYB, ZNF25, HOXD9, ZNF154, HAND1, ZFHX3, ZNF534, ZNF652, MYBL2, ZNF671, POU3F2, MEIS3, IRF3, E2F6, ZNF84, TGIF2, ZNF416, KLF17, MYNN, ZFX, MAZ, ESRRA, ERF, NR0B1, ZNF675, SMAD5, ZNF619, E2F3, ZNF266, ZNF695, ZSCAN4, EOMES, CREB3L2, ETV7, ZNF549, KDM2B, MEF2B, NRF1, ZNF205, GTF2B, ZNF17, ZNF254, NFATC1, ZNF562, ZFP3, HOXC11, IRX3, ZNF480, EHF, ZNF580, CREB1, RFX7, ZNF557, HEYL, LHX3, OSR2, ZNF445, ZNF211, VDR, TEAD2, ZFP1, ZNF783, ELF2, POU5F1, ARNT, ZNF799, FOXF2, TFCP2, ZNF529, ZNF793, ZSCAN26, SOX17, ZBTB20, FOXA1, ZNF485, ZNF765, ZNF8, TP53, ZNF76, THRB, SP5, ZNF701, MYOD1, ZNF143, ZNF3, ZNF468, PROX1, ASCL1, LHX2, ZNF124, IRF2, ZNF530, ZNF524, MEIS2, HOXA2, ZNF141, OTX2, CREB3L1, KMT2A, ZNF181, JDP2, ZNF567, NFATC4, NR1H2, ZNF785, ZNF789, ZNF667, JUNB, ZNF430, NR3C1, ZNF792, ZNF214, ZIK1, PBX3, HOXA1, SNAI2, PPARA, ZNF782, CDC5L, SIX2, ASCL2, CUX1, CREM, ZNF93, TAL1, ELF5, HOXB8, HHEX, ZNF573, ZNF45, NEUROG2, ZNF174, ZNF582, PAX5, ZNF786, MYCN, ARID3B, ZEB2, NHLH1, ZBTB49, KLF11, ZNF552, CEBPG, ETV4, SMAD3, CXXC1, ATF5, ZKSCAN5, MIXL1, HOXB2, TBX5, MGA, FOXN3, RFX3, RFX5, FOXK2, ZNF44, IRF5, HOXC13, HOXC8, ZNF100, ZNF383, SRF, STAT6, RUNX1, PDX1, ZNF674, GLIS1, ZNF384, GMEB2, ZNF791, NFE2L1, PGR, ZHX1, MAF, ZBTB1, ZNF236, NR5A2, ZNF492, MXI1, TP73, SOX10, ZNF224, PRDM6, GMEB1, DLX1, PATZ1, ZNF419, DLX4, NFE2L3, MLX, ISL2, CEBPD, ERG, ZNF71, FOS, NR4A2, NFE2L2, ZNF418, MAFB, ZFP57, HOXB1, STAT4, E2F4, SETDB1, ZNF764, NR2F2, ZNF34, ZNF616, HIF1A, FOSB, SNAI1, SOX13, NFIB, ZNF540, DEAF1, ZNF267, NFYB, DBP, BARX1, TCFL5, ZNF337, MYF6, KLF5, ZNF287, FERD3L, HLF, HOMEZ, ATF3, OSR1, GATA1, PRDM1, ZNF486, GABPA, IRF9, ZNF333, WT1, FOXO4, ZBTB44, MSX2, CEBPZ, JUND, SOX2, RBPJ, ZNF250, NFIC, REST, SOX11, FOXG1, SPIB, HOXC6, ZNF777, ARNT2, BATF, NEUROD1, NFIA, ZNF697, ATF4, ZNF169, MEF2C, ZNF398, ZNF615, ZNF611, HOXA10, HMGA2, ZNF284, TBX21, HES1, PRDM9, CEBPB, BHLHE40, ZSCAN29, RFX1, GLIS3, ZNF527, ZNF12, PHOX2B, ZNF597, SOX9, DNMT1, ZNF24, ZNF133, ZNF433, ZNF440, KLF15, IKZF2, MEF2A, ZNF75A, MYF5, GATA2, MYOG, ZNF669, HBP1, TET3, NFYC, SCRT2, ZBTB16, NFATC2, NR2F1, USF1, PBX1, HOXA4, ZNF341, FOXP3, GATA3, ZNF749, ZNF18, ZNF621, ZNF212, SMAD1, RELA, GLI1, FOXP2, ETV1, ESR2, GLI3, KLF13, GTF2I, PRDM5, GATA4, ZNF2, HOXD1, HSF1, ZNF692, FOXH1, CDX2, ZNF525, TBX3, BMAL1, TBX1, ELF3, GFI1, ZNF483, RELB, ZNF736, E2F7, ZNF184, ZNF496, STAT2, POU2F2, DPF1, LEF1, PKNOX1, GLIS2, ZNF85, GTF2IRD1, MEIS1, BATF3, ELK1, PAX6, FOXQ1, ZFP90, ZNF274, NKX2-1, ZNF454, ZNF682, MITF, YY2, PPARG, SP4, ZFP69, KLF6, DMRT1, THAP11, ZNF439, VEZF1, HOXA5, HMBOX1, ZNF264, PRDM4, ZEB1, KLF9, FOSL1, HOXA11, ZNF587, SOX6, SALL2, ZNF222, OTX1, ZFP69B, ZNF443, TFAP4, ZFHX4, ZBTB2, MAFG, ZNF432, TFE3, ZNF547, ZNF875, ZNF479, HOXA6, SATB1, TWIST1, ZNF880, RUNX2, ZBTB11, ZFP64, RFX2, FOXR2, MAFF, GRHL1, ZNF302, JUN, ZNF282, ZNF189, ZNF23, ZNF354B, ZNF766, AR, SIX5, SALL1, CDX1, PLAG1, HOXC9, ZNF501, TCF7L1, RARG, ZNF680, E2F1, HOXD11, ZNF879, ZIC2, ZFP41, BCL6B, ZNF550, HNF1A, MSX1, ZNF304, NFYA, ZNF805, MZF1, MSC, STAT3, TFEB, HMG20B, ZBTB7A, CREB3L4, ZNF225, ZNF75D, EGR2, HMG20A, HINFP, TERF2, EPAS1, HOXA9, NR4A1, TCF3, HAND2

Column: 41467_2023_37377_MOESM9_ESM.xlsx-RELI_Results-MOLECULE
Caption: promoter regions of the C9 gene list were next performed using two complementary methods: HOMER4**6**  Supplementary Data 6
Genes (1391): KDM2B, ZNF12, SDS, ZNF740, NFKB1, SUZ12, STAT4, TBX3, TMED7, TFDP1, MIF, LHX3, RBL2, NELFA, HAND2, EMSY, ZNF555, BLCAP, SLCO6A1, YBX1, ZNF581, ZNF212, FOXP3, NFE2L1, NEUROG2, ZNF567, PDF, GATA2, ZNF687, HOXD9, ZNF154, ZNF483, BAHD1, KLF4, ELP1, UBTF, WDR11, ZNF543, KLF17, UHRF2, ZNF182, ZNF24, NEB, CDK8, HOXB1, ASCL2, GZF1, HOMEZ, OGT, ZNF7, SFMBT1, CTBP2, FOXC1, WRN, KDM1A, KAT2A, TP73, ZNF614, PDX1, ZFHX4, MYBL2, NAT9, JMJD6, IRX3, ZZZ3, MITF, PHYH, CBX6, ZNF777, SIX5, TBL1Y, ISL1, ZNF165, ZNF33B, ZNF317, POLR2A, NFRKB, ZNF223, DLX6, POLR3D, FOXO4, ZNF222, ZSCAN5C, ZXDC, SLC30A9, KDM6A, MCM7, AFF4, ZNF658, SUCLG2, ZKSCAN5, SS18, ZNF266, ZNF785, ADNP, EHMT2, RELB, ELF1, BARX2, KMT2A, ING5, ZNF485, ZFP57, KAT5, NKX2-8, DYNLL1, CLOCK, DMC1, ZNF667, ZNF747, SPI1, ORC1, OSR1, ZNF530, MLX, SIN3A, ZFP37, ZNF318, ZIC2, SMAD2, FOXA3, ELK4, E2F8, SMARCA2, USF1, ID2, NSD2, FXN, GTF3C5, ZMYM3, GREB1, SRPK1, NOTCH1, ARID3B, ZNF2, ZSCAN5A, MBD3L2, MEN1, IKBKG, XBP1, ERG, HOXD4, ZNF354A, ZNF248, HSPA9, MYOD1, ZNF766, ARNT, ZFP1, ZNF600, PCSK1, LHX4, MYBL1, HOXC9, TCF21, E2F6, ZNF23, SLC22A2, SIRT6, POU2F2, CDK6, EPHA3, ZNF681, MBTD1, STAG2, KDM3A, SPIB, OTX2, PIAS2, MIXL1, NFKB2, TASOR, AFF1, PRDM10, GLI3, ETV7, BATF3, INTS3, ZSCAN9, NUP98, ZNF439, INTS12, ZBTB8A, PRKDC, STS, NEUROD1, SRCAP, ZNF184, FOXQ1, THAP11, POLR2H, RING1, POLB, SP5, KMT2C, NR3C2, CDCA2, ZNF782, BCLAF1, BRCA1, RFX1, SIX2, ZNF175, ZNF174, CUX1, CNOT3, TFCP2, ZNF616, PARP1, ZNF394, ZNF26, CREBBP, TNMD, GLI1, HJURP, EPC1, ZNF569, ZNF280C, ZFP3, BHLHE40, FOXN3, GATAD2A, TBX1, OVOL2, RBP1, VEZF1, ZNF860, NR0B1, BRD7, ETV6, TNF, STAT5B, NCOA1, TOP1, L3MBTL4, ELK1, INSR, BCL11B, PLRG1, ZNF235, ATOH1, ZNF506, FEV, GABPB1, SOX13, RFX7, ZNF570, GATA1, SCML2, VRK1, KRT27, ARHGDIB, HOXD11, CHAMP1, ZBTB17, PCGF1, ING2, TDRD3, SETD1A, PHF2, TCF12, ZNF79, SGCB, ESR1, E2F5, CIITA, ZSCAN4, HSF1, ZNF662, ZNF281, ZNF579, PRH2, ZNF736, LINS1, POLR3A, ZNF114, PCGF6, ZFP41, HDAC6, ZNF560, DLX1, ZNF202, ZC3H11A, KLF3, KDM6B, AUTS2, ACSM2A, ALYREF, GYPA, CDC73, ZNF76, LEF1, DLX2, HIRA, MYB, PBX3, COL4A1, ZNF431, FOXD2, PTBP1, MRTFA, SRSF1, ZNF443, NFATC2, XRN2, MYOG, ZNF181, ZNF69, ZNF566, ZNF155, MECP2, ME3, PGR, H1-10, ZNF557, BPTF, PRB3, TFAM, DEK, ZNF580, ZNF460, AHR, PRDM1, ZBTB2, ZNF528, ZNF3, CD34, AGO1, DRAP1, HNRNPL, ZNF613, SUMO2, ZNF343, GATAD1, ZNF432, ATF2, SP7, ZNF285, FANCD2, ZNF493, XRCC3, ASF1A, ZSCAN21, TCF3, HOXB5, ZNF440, IRF9, E2F3, STAT5A, MFAP1, HOXA5, INTS11, GRHL3, HCFC1, ID4, ZHX1, SOX6, ZNF331, LYL1, NANOG, NKX2-5, HMGA2, RBBP5, BDP1, MBTPS2, ZNF623, CDX2, ZNF507, ZNF524, LCORL, YAP1, PREP, ATRX, IFNB1, ZNF587, TCF7L2, EGFR, DR1, NHLH1, ZNF189, SLC4A7, NUTM1, PPARG, RB1, FOXO1, EPOP, TGIF2, MTF1, ZNF644, RFXANK, IRF1, MTA2, MBD2, TTF1, PEF1, NFATC4, ELF3, GMEB2, LGALS4, LHX6, EZH2, METTL14, HDAC4, CCND2, PAX7, CEBPD, KMT2B, CD36, RAX2, CDK7, MORC2, ZNF423, PROM1, ZFP69B, ZNF621, ZNF639, RBL1, ZNF492, TRIT1, ESRRA, ZNF615, MYF6, RIN2, GABBR2, PBXIP1, NFIL3, HDAC2, SETDB1, KDM3B, HOXB13, GPS2, ZNF8, CHD5, EP300, ZSCAN26, ZNF28, ZNF547, HNF4G, RBM22, ZNF487, SP140, HMGB2, ZSCAN18, PPARD, DLX4, BCL3, NOMO1, DIDO1, ZNF454, ZNF707, ZNF501, PTPN11, SUMO1, SMARCA5, TBXT, ZNF85, LARGE1, HLF, SMARCA1, SMC1A, ZNF514, NELFE, ZNF697, MEIS1, ZNF789, BRD3, MAF, RUNX1, MEF2A, ZGPAT, IRAK4, BRPF3, MAFF, NRF1, ZNF626, JUN, FUS, NCAPG, ASCL1, MTA1, LARP7, PIAS1, SMARCC1, ZNF641, TAF1, CRY1, FOSB, ZC3H8, HOXB6, RAD21, WT1, RORA, ZNF525, OSR2, PAX6, CHD4, WWTR1, FBLIM1, SVIL, SKIL, ARID1B, H1-2, CHD7, ANGPTL2, EOMES, ZBTB7B, CBX5, ZNF341, CS, MYC, ZNF585B, PHF6, FOXP2, MEF2D, ZNF169, TRIM28, SALL4, ATF3, NFE2, CBX8, ZNF324B, MLLT1, ZBED1, OGA, RAG1, ZBTB16, MEF2B, SMARCC2, EYA1, ZNF10, PHF21A, ZNF138, ZNF282, TEAD4, ZNF384, CHAT, WDHD1, NRAS, ZNF17, ZNF558, ZNF157, ZNF805, CENPT, CREM, HEXIM1, POLR1A, ZBTB26, KAT8, ID3, RUVBL1, CD48, RAD51, IFNA1, USF2, MCAT, ZMYND11, OXSM, FOSL1, MMP8, SOX10, HMG20B, DNMT1, CREB3L4, STAT1, ZMYND8, PRDM5, SMAD4, TEAD3, TAL1, CREB3, SMARCE1, EFEMP1, ESR2, UPP1, GTF2B, ZNF529, ASXL1, TOP2B, MCM3, FOXO3, ZNF25, PSMC4, ZNF112, MRE11, MED1, PITX1, NPAT, ZBED4, RLF, ZFHX2, CDC5L, PRDM6, ZNF354B, SOX4, ZNF496, SMC3, AR, DNMT3B, WDR45, IKZF2, IL1B, EGR2, MTOR, SRSF7, ZNF823, CBX1, SATB1, NFE2L2, GLIS1, FBXW4, MYF5, AEBP2, KLF11, EGR1, EPAS1, OGDH, ZNF207, TRIM22, IRF6, TCFL5, PHOX2B, VDR, LMNA, ATM, TBX21, TP53, ATF7IP, SCGB1D1, PRAME, ERCC6, ZNF224, KCMF1, SOX15, SOX5, ZNF433, TCF4, MIER2, NR2C2, ZSCAN2, ZKSCAN3, YEATS4, NIPBL, ZNF540, MAFB, ZNF518A, JARID2, ZNF283, EZH1, PBX2, HSF4, ERF, DDX21, ZNF875, GLI2, AKT1S1, RXRA, NFATC1, CD74, GOPC, HINFP, PLEKHG5, SPRR2A, BBX, CEBPB, ZNF71, RERE, NFE2L3, PAX5, NR5A2, NR2C1, ZNF675, SNIP1, RCOR1, POU2F1, ZNF143, TAF15, HOXC11, RPA2, ZNF669, ZNF649, TEAD2, VIPR1, DYRK1A, ZNF652, ATF5, SALL1, PSMB5, LHX5, SOX11, SUPT20H, LHX2, ZBTB1, KDM4A, HOXA9, ZNF205, RBFOX2, ZNF880, ETV5, FOSL2, ELL, POLI, ZNF34, ETV4, SPINT2, ZNF236, C1orf56, KLF16, ZNF442, ELF5, CBX7, ZNF426, THRA, CEBPA, ZNF195, GFI1B, INSM2, ZNF350, SNAPC2, MDM2, EHF, ZNF764, PATZ1, ZNF211, RAG2, QTGAL, CARM1, WDR5, LMOD1, PBX1, SIN3B, HOXA11, HHEX, ZNF527, LEO1, ZNF398, ELL2, ZNF250, ZNF16, TRIM24, NR2F2, ZNF473, ADNP2, RFX3, C4A, RBCK1, MAZ, GDF15, MAFG, ZNF19, ZFHX3, MXI1, ZNF548, SNAPC4, CTBP1, ELF2, MSC, SETBP1, PGBD5, HOXC8, YBX3, HOXA1, ZNF592, ZBTB21, GMEB1, MXD4, ZNF257, CDK2, POLR2B, NR5A1, ZNF597, OTX1, PRDM14, RUNX1T1, HOXC6, HOXB8, EMX1, HNF1B, ZNF552, CBFA2T2, ZNF337, ZNF778, ISL2, MTA3, REPIN1, JMJD1C, PCBP1, RBPJ, IRF5, CEBPG, MAPK1, GTF2IRD1, PPARGC1A, GTF3C2, ZNF619, ZSCAN29, ZNF33A, ZNF491, ZNF610, KDM5A, GTF3C1, ZNF44, SIRT3, SREBF1, HNF4A, MYCN, FLI1, BCL11A, RARG, ZNF334, ZNF512B, CAMTA2, NFIB, SKI, ZFP42, ETS1, GATA6, ZNF141, NCOR2, PML, SAP30, KDM5C, HDAC1, NKX2-1, ZNF254, ZNF879, FOXJ2, NR1I2, LDB1, CDKN2B, SPIN1, ZNF584, ZNF133, ZNF83, FOXF2, TEAD1, ZNF793, SUB1, CBFB, CHD3, ZNF749, APOBEC3B, GRHL2, COPS2, TCF7L1, ZBTB24, ARID2, BACH2, ZNF132, DIABLO, ILF3, PSIP1, MSX1, PAX8, ZFP64, CREB3L2, ZNF438, SRPK2, FLT3LG, ZNF692, EPCAM, ZNF382, HOXB7, NR2F1, ZNF765, ZNF264, TFAP2A, ALX4, FERD3L, ZEB1, MEIS3, RFX5, HDGF, MBD1, SOX9, BRD9, LMNB1, IRF4, ZNF680, NR1H2, ZNF239, RFX2, TRRAP, CDKN1B, GATA4, HYCC1, TAT, TERF1, PKNOX1, KDM5B, S100A10, ZNF311, CEBPZ, ZNF671, GATAD2B, ZNF484, CENPA, RELA, ZNF92, ZNF383, TOX4, CHD1, MAFK, BMAL2, ZNF280D, ZNF417, TCF23, ZNF786, NFYB, TARDBP, MYH11, PTTG1, APOL2, NCOA4, TP63, PHB2, CXXC1, ZBTB49, KDM4C, HEYL, SNRNP70, CDK12, DDX20, TAF7, ZNF75D, ZNF140, CTCFL, KAT2B, HOXA6, HIVEP3, SUPT5H, ATF1, TBP, HES2, LMO2, ZNF101, REST, LIN9, RAC3, CTR9, STAT2, PIAS4, ARID3A, NCAPH2, SSU72, HMBOX1, TFF2, FOXK1, JUND, NFIC, PRDM9, FOXR2, ZNF550, HBP1, NOMO3, SNAI2, STAT6, ZNF284, ZHX2, SP3, GLIS3, ORC2, HECTD1, HOXA7, ZKSCAN8, ZBTB33, NKX3-1, JUNB, ZNF780A, ZXDB, MLLT3, ZNF410, KLF1, NR2F6, HNF1A, NR3C1, IRF2, PRDM4, ZNF843, CHD2, SCRT2, ZNF791, BRD4, ATF7, MXD1, POU2AF1, ZNF425, ZNF561, ZNF620, SLURP1, ZFP2, AMER1, RIOX2, ZNF479, CDK9, ZNF320, ZNF582, ZNF335, ZNF300, CREB3L1, FOXP1, KDM4B, SPDEF, EIF5B, ZNF716, GRHL1, TRIM25, HLTF, CBLL2, CD14, RYBP, FOS, TET2, ETS2, CTNNB1, ZNF18, ZMYM2, ZNF571, MBD4, ZNF783, DPF2, NBN, ZNF799, MZF1, AQP1, MEIS2, SMAD3, BARHL1, ARID1A, ETV1, ELK3, ZNF654, SALL2, ZNF302, IRF3, RCOR2, ZBTB10, UBN1, YY2, ICE1, RARA, ZFP14, MIER3, PPP1R10, EBF1, BMAL1, SETX, HIF1A, IL4, SLC38A5, PTPN5, ZNF445, METTL3, ZBTB20, NSMF, NUP153, GFI1, ZBTB44, FOXA2, GTF2F1, NCOR1, DMAP1, EWSR1, PAGE4, RBAK, FOXM1, ZNF81, RUNX2, ZNF77, NEUROG3, ZNF48, FOXK2, DKK1, MED26, BANP, HOXB4, PHF20, JDP2, E2F1, DICER1, NKX6-1, U2AF2, FOXG1, GTF2I, E2F2, ZNF519, ZNF84, APC, MAML3, NEUROD2, PROX1, BRD2, ZNF74, HOXA4, TFEB, KLF15, ZNF695, CDX1, NONO, KLF10, ZFP90, ZNF430, STAT3, PCGF5, ZNF711, SMAD1, AHCTF1, STAG1, ZMIZ1, MSX2, ZNF267, ZNF624, ZNF808, ATF4, FLII, RUNX3, POLR3G, CASZ1, ARRB1, ZFAT, MBD3, ZNF605, ZNF30, RNF2, DBP, ZNF214, KLF6, TRIM33, ZNF891, NFKBIA, HESX1, HOXC13, SOX17, GATA3, DDIT3, ZNF792, ZNF404, KAT7, L3MBTL3, NKX2-2, ZNF274, YY1, SIX1, ZBTB7A, PYGO2, DEAF1, SP1, ZIM3, SQSTM1, ASH1L, HEY1, ZNF75A, H1-4, IFNG, DMRT1, GPSM3, ASH2L, ZNF407, E2F7, SMC4, ZNF148, ZNF611, KHSRP, BRF1, CASP8AP2, PSMA7, TFAP2C, SMCHD1, SMAD5, ZNF776, CBFA2T3, ZNF573, TET3, BRD1, DEFB1, SUMO3, INTS13, ZNF627, ZNF316, ZNF395, PER1, ZNF589, ZEB2, ZNF564, POLR3GL, KLF13, CAVIN1, MMUT, ZFP69, HES4, ZNF532, USP7, UBP1, ICE2, RBM17, ZNF429, GRIP1, ZNF225, EPHB3, BCL6, SMARCA4, ARNT2, HOXD13, HOXA10, SREBF2, LMX1B, ZNF790, ZIK1, BMI1, ZNF750, POU3F2, NR4A2, TSC22D4, HES1, ZNF333, PPARA, HOXA2, HOXD1, DNMT3A, SMARCB1, BACH1, ZNF419, ZBTB48, ZBTB11, SAP130, ARID4B, NCOA6, MGA, BTF3, PLAG1, ZNF346, MED12, BCL6B, LMTK3, TCF7, HOXA13, FOXA1, BANF1, BRF2, USP49, ZNF263, PSMD1, ZNF180, ZNF304, UBE2I, ZNF468, ZNF197, EED, ZNF549, NFATC3, TERT, ZNF366, U2AF1, NFYC, MANEA, ZNF441, ZNF701, ZNF136, CFD, MAX, PPFIBP2, MEF2C, L3MBTL2, SQLE, NCOA3, RNGTT, NCAPG2, TAF3, NDUFA2, NFIA, TLE3, HAND1, NFXL1, ZBTB4, NKRF, CTCF, GABPA, SP2, ZNF217, ERAS, TERF2, NFAT5, ZIM2, ZNF618, RNASE1, ZNF100, DUX4, SRSF5, SOX2, CD44, CHD8, DBT, HIVEP1, MIER1, THRB, ZNF486, CBX4, TWIST1, SP4, SON, ZNF414, KLF9, DMRT2, DPF1, ZNF682, BARX1, ZNF45, RXFP2, CSDE1, KDM5D, ZSCAN5B, NFYA, SYNE1, ZNF544, THAP4, ZNF488, ZNF670, HMG20A, CC2D1A, ZNF674, HNRNPUL1, MAP2K1, ZNF585A, MYNN, SNAI1, SOX3, ZNF706, ZKSCAN2, INO80, HP, PSMA1, ZNF124, DPPA3, TFDP2, KLF5, KMT2D, IKZF1, ZNF93, ZNF704, MXD3, MLXIP, FOXH1, EP400, ZNF416, ZNF534, PSMC5, NR4A1, CREB1, MECOM, SFPQ, TBX5, PHF8, BATF, POLD3, BCOR, HSF2, MNT, SSRP1, ZFX, QRSL1, POU5F1, ZNF324, ZNF273, ZKSCAN1, MPHOSPH8, ZNF562, PCGF2, PSMC1, TFAP4, ZBTB39, ZNF418, AGO2, ZNF480, SRF, ZNF287, ELF4, ZNF714, SNRPB, ZNF629, HDAC3, GLIS2, HOXB2, CBX2, POMT1, PAF1, E2F4, RXRB, TOE1, ZNF708, ZBTB40, TFE3, CBX3
